Gene lists read by software from the paper's tables and supplementary files (Rummagene). Names were converted to human gene symbols, whatever the organism studied; row order is not kept.

Genes (6): SDHD UQCRQ UQCRC1 ATP5F1A ATP5F1B NDUFV1
Column: 41467_2024_55557_MOESM10_ESM.xlsx-Fig_6d-Unnamed_0

Genes (9): PPARGC1A HEY1 CYC1 NDUFV1 HEY2 NRF1 CPT1A SDHA ESRRA
Column: 41467_2024_55557_MOESM10_ESM.xlsx-Fig_7h-Unnamed_0

Paper: PMC11696871
